Paper: PMC9970003
Gene lists read by software from the paper's tables and supplementary files (Rummagene). Names were converted to human gene symbols, whatever the organism studied; row order is not kept.

Column: iovs-64-2-23_s001.xlsx-Ark1-T_Gene_names
Caption: sapiens database as described previously.19 Unfiltered results of the database search are provided in **Supplementary File S1**  Supplement 1
Genes (951): A1BG A2M A2ML1 ABI3BP ACADVL ACLY ACO2 ACP2 ACP7 ACTB ACTG1 ACTN1 ACTN4 ACTR2 ACTR3 ADAMTS1 ADH5 ADK AEBP1 AFM AGA AGRN AGT AHCY AHNAK AHNAK2 AHSG ALB ALDH1A1 ALDH2 ALDH3A1 ALDH9A1 ALDOA ALDOC ALOX12B AMBP ANG ANGPTL7 ANK1 ANKRD12 ANXA1 ANXA11 ANXA3 ANXA4 ANXA5 ANXA6 ANXA7 ANXA8L1 APCS APLP1 APLP2 APMAP APOA1 APOA2 APOA4 APOB APOC1 APOC3 APOD APOE APOF APOH APOL1 APP ARCN1 ARF4 ARF6 ARG1 ARHGAP1 ARHGDIA ARPC1A ARPC4 ARPC5 ASAH1 ASPRV1 ATP5F1A ATP5F1B ATP6AP1 ATP6AP2 ATP6V1A ATP6V1B2 ATP6V1C2 ATRN AZGP1 B2M B3GALNT1 B4GALT1 B4GAT1 BLMH BLVRB BMP7 BPI BPIFA1 BPIFB1 BPIFB4 BTD BTF3 C1QB C1QBP C1QC C1R C1RL C1S C1orf116 C2 C3 C4A C4B C4BPA C5 C6 C6orf58 C7 C8A C8B C8G C9 CA1 CA2 CA3 CACHD1 CADM1 CADM2 CADM4 CALML3 CALML5 CALR CAND1 CANT1 CANX CAP1 CAPG CAPN1 CAPZA1 CAPZB CASP14 CAT CBR1 CCN5 CCT2 CCT3 CCT4 CCT5 CCT6A CCT7 CCT8 CD14 CD163 CD5L CDH1 CDH13 CDH2 CDHR1 CDON CDSN CEACAM5 CEACAM8 CFB CFD CFH CFHR1 CFHR2 CFI CFL1 CHGA CHGB CHI3L1 CHI3L2 CHIT1 CHL1 CHRDL1 CKAP4 CKB CKMT1A CLEC3B CLIC1 CLIC3 CLIP1 CLN5 CLSTN1 CLSTN2 CLSTN3 CLTC CLU CLUL1 CNDP1 CNFN CNTN1 CNTN4 COL18A1 COL1A1 COL1A2 COL2A1 COL6A1 COL6A3 COL9A1 COL9A2 COL9A3 COMP COPA COPB2 COPE COX4I1 CP CPAMD8 CPB2 CPE CPN2 CPQ CPVL CRABP2 CRCT1 CREG1 CRP CRTAC1 CRYAA CRYAB CRYBA1 CRYBA4 CRYBB1 CRYBB2 CRYBB3 CRYGB CRYGC CRYGD CRYGS CSF1R CST3 CST6 CSTA CSTB CTBS CTNNA1 CTSA CTSB CTSC CTSD CTSF CTSG CTSH CTSL CTSZ CTTN CUL1 CUTA CXCL17 CYB5A CYB5R1 CYBB CYP27C1 DAG1 DARS1 DBI DBNL DCD DCN DCP1B DDX17 DHX9 DKK3 DMBT1 DMD DMKN DNAI7 DNAJB1 DPP3 DPP7 DSC1 DSC2 DSC3 DSG1 DSG2 DSG3 DSP DSTN DUSP14 DYNC1H1 DYNLL1 ECM1 EEA1 EEF1B2 EEF1D EEF1G EEF2 EFEMP1 EFEMP2 EIF2S1 EIF2S2 EIF3A EIF3B EIF3D EIF3G EIF3L EIF4A3 EIF4G1 EIF6 EMILIN1 ENDOU ENO1 ENO2 ENPP2 EPDR1 EPPK1 EPRS1 EPS8L1 ERH ERO1A ERP44 ETF1 EVPL EZR F10 F11 F12 F13B F2 F5 FABP5 FAM3C FASN FBLN1 FBN1 FCGBP FCHSD1 FETUB FGA FGB FGFBP2 FGG FKBP4 FLG FLG2 FLNA FLNB FLT1 FN1 FRZB FSTL1 FSTL4 FSTL5 FTCD FTH1 FTL FUCA1 FUCA2 G3BP1 G6PD GALC GALNT2 GANAB GAPDH GAS6 GBA1 GBP1 GBP2 GC GCA GDA GDI1 GDI2 GFUS GGCT GGCX GGH GLO1 GLUL GM2A GNB2 GNS GOLIM4 GOLM1 GOT1 GOT2 GPI GPLD1 GPX1 GPX3 GRIA4 GSDMA GSN GSTO1 GSTP1 GYPA GYPC H1-4 H4C1 HABP2 HADHA HADHB HAL HARS1 HBA1 HBB HBD HDLBP HELZ2 HEPHL1 HEXA HEXB HGFAC HIP1R HIVEP3 HK1 HLA-B HMGCS1 HNRNPA2B1 HNRNPA3 HNRNPK HNRNPL HNRNPU HP HPR HPSE HPX HRG HSD17B10 HSD17B4 HSP90AA1 HSP90AB1 HSP90B1 HSPA13 HSPA4 HSPA4L HSPA5 HSPA8 HSPA9 HSPB1 HSPD1 HSPG2 HTRA1 HYOU1 IARS1 ICOSLG IDE IDH2 IDS IGF2 IGFALS IGFBP2 IGFBP3 IGFBP4 IGFBP5 IGFBP6 IGFBP7 IGL IL1RN IL36A IL36G IL6ST ILF3 IMPG1 IPO7 IQGAP1 ISG15 ISLR ITGAM ITGB2 ITIH1 ITIH2 ITIH3 ITIH4 ITIH5 IVL JCHAIN JUP KDR KERA KIF5B KLHL7 KLK10 KLK11 KLK6 KLK7 KLK9 KLKB1 KNG1 KPNB1 KPRP KRT1 KRT10 KRT12 KRT13 KRT14 KRT16 KRT17 KRT19 KRT2 KRT23 KRT25 KRT31 KRT33A KRT33B KRT4 KRT5 KRT6A KRT6C KRT7 KRT72 KRT75 KRT77 KRT78 KRT79 KRT8 KRT80 KRT82 KRT84 KRT85 KRT9 LACRT LAMB2 LAMP2 LAP3 LBP LCAT LCE3A LCN1 LCN15 LCN2 LCP1 LDHA LDHB LEFTY2 LGALS1 LGALS3 LGALS3BP LGALS7 LGMN LMAN1 LMAN2 LMNA LMNB1 LRG1 LRIT1 LRP1 LRP2 LRTM1 LSAMP LTA4H LTBP1 LTBP2 LTBP3 LTF LUM LY6D LYPD3 LYZ MACF1 MACROH2A1 MAN1A1 MAN2B2 MANBA MDH1 MDH2 MEGF8 MEP1A MFAP4 MGARP MGP MIF MINPP1 MMP2 MMP3 MMP9 MNDA MPO MRM1 MSLN MSN MSTN MUC5AC MUC5B MVP MX1 MXRA5 MYH14 MYH9 MYL6 MYOC NACA NAGA NAGK NAMPT NAPA NARS1 NCAM1 NCCRP1 NDRG2 NEGR1 NELL2 NEO1 NEU1 NEU2 NFASC NIBAN2 NID1 NID2 NONO NPC2 NPEPPS NPM1 NPTX1 NR1D1 NRCAM NRXN2 NRXN3 NSFL1C NT5C3A NTM NTNG1 NUCB1 NUCB2 NUCLEOLIN OAF OGN OLFM1 OLFM2 OLFML3 OPTC ORM1 ORM2 P4HB PA2G4 PAFAH1B1 PAM PAPLN PAPPA2 PARK7 PCBP1 PCMT1 PCOLCE PCSK2 PDCD6IP PDGFD PDIA3 PDIA4 PDIA6 PEBP1 PEBP4 PFKP PFN1 PGD PGK1 PGLYRP2 PGM1 PGM2 PHGDH PI16 PIGR PIK3IP1 PIP PKM PKP1 PKP3 PLA2G4B PLA2G4D PLA2G4E PLBD2 PLD3 PLEC PLG PLIN3 PLOD1 PLS3 PLTP PLXDC2 PLXNB2 PNP POF1B PON1 POR PPA1 PPIA PPIB PPL PPT1 PPT2 PRDX1 PRDX2 PRDX3 PRDX5 PRDX6 PRELP PRG4 PRKCSH PRKDC PRNP PROCR PROS1 PRR4 PRSS35 PRTN3 PRXL2A PSAP PSMA5 PSMA6 PSMA7 PSMB1 PSMB3 PSMC1 PSMC2 PSMC3 PSMC6 PSMD1 PSMD13 PSMD3 PSMD6 PSME1 PSME2 PTGDS PTMA PTN PTPRF PTPRS PTPRZ1 PYCARD PYGL PZP QPCT QSOX1 RAB14 RAB18 RAB1A RAB25 RAB6B RAB7A RACK1 RAN RARRES1 RARRES2 RARS1 RBP3 RBP4 RDH12 REG1A RELN RGL4 RNASE1 RNASE4 RNASE7 RNASET2 RNF39 RNH1 RPL10 RPL10A RPL11 RPL12 RPL15 RPL18 RPL18A RPL19 RPL22 RPL24 RPL27A RPL3 RPL30 RPL32 RPL35A RPL36 RPL4 RPL7 RPL7A RPL9 RPLP1 RPLP2 RPN1 RPN2 RPS10 RPS12 RPS14 RPS16 RPS19 RPS25 RPS3 RPS4X RPS5 RPS6 RPS8 RPS9 RPSA RRBP1 RS1 RTBDN S100A14 S100A16 S100A7 S100A8 S100A9 SAA1 SAA4 SAG SCG2 SCG3 SCG5 SCGB1A1 SCGB1D2 SCGB2A1 SCUBE1 SDF4 SDR16C5 SDR9C7 SELENBP1 SELENOP SEMA3B SEMA3D SEMA3F SEMA7A SERPINA1 SERPINA10 SERPINA3 SERPINA4 SERPINA5 SERPINA6 SERPINA7 SERPINB1 SERPINB12 SERPINB13 SERPINB2 SERPINB3 SERPINB4 SERPINB5 SERPINB7 SERPINB8 SERPINC1 SERPIND1 SERPINE2 SERPINE3 SERPINF1 SERPINF2 SERPING1 SERPINI1 SEZ6 SEZ6L2 SFN SFRP2 SHBG SIAE SLC25A5 SLC25A6 SLC2A1 SLC3A2 SLC4A1 SMPD3 SND1 SNED1 SOD1 SOD2 SOD3 SORCS1 SORD SPARC SPARCL1 SPINK1 SPOCK1 SPOCK2 SPON1 SPP1 SPRR1A SPRR1B SPTA1 SPTAN1 SPTB SPTBN2 SQOR STARD9 STAT1 STAT3 STC1 STIP1 STOM SUB1 SULT2B1 SYCP1 TAGLN2 TALDO1 TAP1 TCN1 TCP1 TF TGFB2 TGFBI TGM1 TGM3 THBS4 TIMP1 TIMP2 TIMP3 TIPRL TKT TM7SF2 TMEM132A TMEM198 TNR TPD52L2 TPI1 TPM3 TPP1 TPPP3 TREX2 TRH TRIM25 TRIM29 TTN TTR TUBA1B TUBA1C TUBA4A TUBAL3 TUBB TUBB6 TUBB8 TWSG1 TXN TXNL1 TYMP TYRP1 UBA1 UBE2K UBE2N UGGT1 VASN VAT1 VCAM1 VCAN VCL VCP VDAC1 VDAC3 VGF VIM VMO1 VPS26A VSTM2A VTN VWA1 WARS1 WDR1 WFDC2 WFIKKN2 WIF1 XRCC5 XRCC6 YBX1 YOD1 YWHAB YWHAE YWHAG YWHAH YWHAQ YWHAZ ZG16B ZNF185

Column: iovs-64-2-23_s002.xlsx-Ark1-T_Gene_names
Caption: total of 891 proteins were successfully identified in the combined set of aqueous samples (**Supplementary File S2**)  Supplement 2
Genes (822): A1BG A2M A2ML1 ABI3BP ACADVL ACLY ACO2 ACP2 ACP7 ACTN1 ACTN4 ACTR2 ACTR3 ADAMTS1 ADH5 ADK AEBP1 AFM AGA AGRN AGT AHCY AHNAK AHNAK2 AHSG ALDH1A1 ALDH2 ALDH3A1 ALDH9A1 ALDOA ALDOC ALOX12B AMBP ANGPTL7 ANK1 ANXA1 ANXA11 ANXA3 ANXA4 ANXA5 ANXA6 ANXA7 APCS APLP1 APLP2 APMAP APOA1 APOA2 APOA4 APOB APOC3 APOD APOE APOF APOH APOL1 APP ARCN1 ARF6 ARG1 ARHGAP1 ARHGDIA ARPC1A ARPC4 ARPC5 ASAH1 ASPRV1 ATP5F1A ATP5F1B ATP6AP1 ATP6AP2 ATP6V1A ATP6V1B2 ATP6V1C2 ATRN AZGP1 B2M B3GALNT1 B4GALT1 B4GAT1 BLMH BLVRB BMP7 BPI BPIFA1 BPIFB1 BPIFB4 BTD BTF3 C1QB C1QBP C1QC C1R C1RL C1S C1orf116 C2 C3 C4A C4B C4BPA C5 C6 C6orf58 C7 C8A C8B C8G C9 CA1 CA2 CA3 CACHD1 CADM1 CADM2 CADM4 CALML3 CALML5 CALR CAND1 CANX CAP1 CAPG CAPN1 CAPZA1 CAPZB CASP14 CAT CBR1 CCT2 CCT3 CCT4 CCT5 CCT6A CCT7 CCT8 CD14 CD163 CD5L CDH13 CDH2 CDHR1 CDON CDSN CEACAM8 CFB CFD CFH CFHR1 CFHR2 CFI CFL1 CHGA CHGB CHI3L1 CHIT1 CHL1 CHRDL1 CKAP4 CKB CKMT1A CLEC3B CLIC1 CLIC3 CLIP1 CLN5 CLSTN1 CLSTN2 CLSTN3 CLTC CLU CLUL1 CNDP1 CNTN1 CNTN4 COL18A1 COL1A1 COL1A2 COL2A1 COL6A1 COL6A3 COL9A2 COL9A3 COMP COPA COPB2 COPE CP CPAMD8 CPB2 CPE CPN2 CPQ CPVL CRABP2 CREG1 CRP CRTAC1 CRYAA CRYAB CRYBA4 CRYBB1 CRYBB2 CRYBB3 CRYGC CRYGD CRYGS CST3 CST6 CSTA CSTB CTBS CTNNA1 CTSA CTSB CTSC CTSD CTSF CTSG CTSH CTSL CTSZ CTTN CUL1 CUTA CYB5A CYB5R1 DAG1 DARS1 DBI DBNL DCD DCN DHX9 DKK3 DMBT1 DMD DNAJB1 DPP3 DPP7 DSC1 DSC2 DSC3 DSG1 DSG2 DSG3 DSP DSTN DUSP14 DYNC1H1 ECM1 EEA1 EEF1B2 EEF1D EEF1G EEF2 EFEMP1 EFEMP2 EIF2S1 EIF2S2 EIF3A EIF3B EIF3D EIF3L EIF4G1 EIF6 EMILIN1 ENDOU ENO1 ENO2 ENPP2 EPPK1 EPRS1 EPS8L1 ERH ERO1A ERP44 ETF1 EVPL EZR F10 F11 F12 F13B F2 F5 FABP5 FAM3C FASN FBLN1 FBN1 FCGBP FCHSD1 FETUB FGA FGB FGFBP2 FGG FKBP4 FLNA FLNB FLT1 FN1 FRZB FSTL1 FSTL4 FSTL5 FTH1 FTL FUCA1 FUCA2 G3BP1 G6PD GALC GALNT2 GANAB GAPDH GAS6 GBA1 GC GCA GDA GDI1 GDI2 GFUS GGCT GGH GLO1 GLUL GM2A GNS GOLIM4 GOLM1 GOT1 GOT2 GPI GPLD1 GPX3 GRIA4 GSDMA GSTP1 GYPA H4C1 HABP2 HADHA HADHB HAL HARS1 HBA1 HBB HBD HDLBP HELZ2 HEPHL1 HEXA HEXB HIP1R HLA-B HMGCS1 HNRNPA2B1 HNRNPA3 HNRNPK HNRNPL HNRNPU HP HPR HPSE HPX HRG HSD17B10 HSD17B4 HSP90AA1 HSP90AB1 HSP90B1 HSPA13 HSPA4 HSPA5 HSPA8 HSPA9 HSPB1 HSPD1 HSPG2 HTRA1 HYOU1 IARS1 ICOSLG IDE IDH2 IDS IGFALS IGFBP2 IGFBP3 IGFBP4 IGFBP5 IGFBP6 IGFBP7 IGL IL1RN IL36A IL36G IL6ST ILF3 IMPG1 IPO7 IQGAP1 ISLR ITGAM ITGB2 ITIH1 ITIH2 ITIH3 ITIH4 ITIH5 IVL JCHAIN JUP KDR KERA KIF5B KLHL7 KLK10 KLK6 KLK7 KLK9 KLKB1 KNG1 KPNB1 KPRP LACRT LAMB2 LAMP2 LAP3 LBP LCAT LCN1 LCN15 LCN2 LCP1 LDHA LDHB LEFTY2 LGALS1 LGALS3BP LGALS7 LGMN LMAN1 LMAN2 LMNA LRG1 LRIT1 LRP1 LRP2 LRTM1 LSAMP LTA4H LTBP1 LTBP2 LTBP3 LTF LUM LY6D LYZ MACF1 MACROH2A1 MAN1A1 MAN2B2 MANBA MDH1 MDH2 MEGF8 MEP1A MFAP4 MIF MINPP1 MMP3 MMP9 MNDA MPO MRM1 MSLN MSN MSTN MUC5AC MUC5B MVP MX1 MXRA5 MYH14 MYH9 MYL6 MYOC NACA NAGA NAGK NAMPT NAPA NARS1 NCAM1 NCCRP1 NDRG2 NEGR1 NELL2 NEO1 NEU1 NEU2 NFASC NIBAN2 NID1 NID2 NONO NPC2 NPEPPS NPM1 NPTX1 NRCAM NRXN2 NRXN3 NSFL1C NT5C3A NTM NTNG1 NUCB1 NUCB2 NUCLEOLIN OAF OGN OLFM1 OLFM2 OLFML3 OPTC ORM1 ORM2 P4HB PA2G4 PAFAH1B1 PAM PAPLN PAPPA2 PARK7 PCBP1 PCMT1 PCOLCE PCSK2 PDCD6IP PDGFD PDIA3 PDIA4 PDIA6 PEBP1 PEBP4 PFKP PFN1 PGD PGK1 PGLYRP2 PGM1 PGM2 PHGDH PI16 PIGR PIK3IP1 PIP PKM PKP1 PKP3 PLA2G4B PLA2G4D PLA2G4E PLBD2 PLD3 PLEC PLG PLIN3 PLOD1 PLS3 PLTP PLXDC2 PLXNB2 PNP POF1B PON1 POR PPA1 PPIA PPIB PPL PPT1 PPT2 PRDX1 PRDX2 PRDX3 PRDX5 PRDX6 PRELP PRG4 PRKCSH PRKDC PROS1 PRSS35 PRTN3 PRXL2A PSAP PSMA5 PSMA6 PSMB1 PSMB3 PSMC1 PSMC2 PSMC3 PSMC6 PSMD1 PSMD13 PSMD3 PSMD6 PSME1 PSME2 PTGDS PTN PTPRF PTPRS PTPRZ1 PYCARD PYGL QPCT QSOX1 RAB14 RAB18 RAB7A RACK1 RAN RARRES1 RARRES2 RARS1 RBP3 RBP4 RDH12 REG1A RELN RNASE1 RNASE4 RNASE7 RNASET2 RNF39 RNH1 RPL10 RPL10A RPL11 RPL12 RPL15 RPL18 RPL18A RPL22 RPL24 RPL27A RPL3 RPL30 RPL32 RPL4 RPL7 RPL7A RPL9 RPLP2 RPN1 RPN2 RPS10 RPS12 RPS14 RPS16 RPS19 RPS25 RPS3 RPS4X RPS6 RPS8 RPS9 RPSA RRBP1 RS1 RTBDN S100A14 S100A7 S100A8 S100A9 SAA1 SAA4 SAG SCG2 SCG3 SCGB2A1 SCUBE1 SDF4 SDR16C5 SDR9C7 SELENBP1 SELENOP SEMA3B SEMA3F SEMA7A SERPINA1 SERPINA10 SERPINA3 SERPINA4 SERPINA5 SERPINA6 SERPINA7 SERPINB1 SERPINB12 SERPINB13 SERPINB2 SERPINB3 SERPINB4 SERPINB5 SERPINB7 SERPINB8 SERPINC1 SERPIND1 SERPINE2 SERPINE3 SERPINF1 SERPINF2 SERPING1 SERPINI1 SEZ6 SEZ6L2 SFN SFRP2 SHBG SIAE SLC25A5 SLC2A1 SLC3A2 SLC4A1 SND1 SOD1 SOD2 SOD3 SORCS1 SORD SPARC SPARCL1 SPOCK1 SPOCK2 SPON1 SPP1 SPTA1 SPTAN1 SPTB SPTBN2 SQOR STARD9 STAT1 STAT3 STIP1 STOM SULT2B1 TAGLN2 TALDO1 TAP1 TCN1 TCP1 TF TGFB2 TGFBI TGM1 TGM3 THBS4 TIMP1 TIMP2 TIMP3 TKT TMEM132A TMEM198 TNR TPD52L2 TPI1 TPM3 TPP1 TPPP3 TREX2 TRH TRIM25 TRIM29 TTN TTR TUBA1C TUBA4A TUBB TUBB6 TUBB8 TWSG1 TXN TXNL1 TYMP UBA1 UBE2K UBE2N VASN VAT1 VCAN VCL VCP VDAC1 VDAC3 VGF VIM VPS26A VTN WARS1 WDR1 WFDC2 WFIKKN2 WIF1 XRCC5 XRCC6 YOD1 YWHAB YWHAE YWHAG YWHAQ YWHAZ ZG16B ZNF185

Column: iovs-64-2-23_s003.xlsx-Ark1-T_Gene_names
Caption: successfully identified and quantified in at least 70% of the samples in each group (**Supplementary File S3**)  Supplement 3
Genes (233): A1BG A2M ABI3BP AFM AGRN AGT AHSG ALDH3A1 ALDOA ALDOC AMBP APLP1 APLP2 APOA1 APOA4 APOC3 APOD APOE APOH APP ASAH1 ATP6AP1 ATRN AZGP1 B2M B4GALT1 B4GAT1 BTD C1QB C1QC C1R C1S C2 C3 C4A C4B C5 C6 C7 C8A C8B C8G C9 CADM1 CALML5 CALR CD14 CDH2 CFB CFD CFH CFHR1 CFI CHGA CHI3L1 CHRDL1 CLEC3B CLSTN1 CLU CNDP1 CNTN1 COL18A1 COL1A2 COL6A1 COL9A2 CP CPAMD8 CPB2 CPE CRTAC1 CRYGS CST3 CTSD CTSL DAG1 DKK3 DPP7 DSC1 DSG1 DSP ECM1 EFEMP1 EFEMP2 ENO1 ENPP2 F12 F2 F5 FAM3C FBLN1 FBN1 FCGBP FETUB FGA FGB FGG FN1 FRZB FSTL1 FSTL5 FTL GAPDH GC GGH GM2A GNS GOLM1 GPX3 GSTP1 HABP2 HBA1 HBB HEXB HP HPX HRG HSPA5 HSPB1 HSPG2 HTRA1 ICOSLG IGFALS IGFBP2 IGFBP6 IGFBP7 IGL ITIH1 ITIH2 ITIH4 KLKB1 KNG1 LBP LCAT LCN1 LCN2 LCP1 LDHA LDHB LGALS3BP LMAN2 LRG1 LRP2 LTBP2 LUM LYZ MAN1A1 MFAP4 MYOC NCAM1 NEGR1 NELL2 NPC2 NRCAM NTM NUCB1 OAF OPTC ORM1 ORM2 PAPLN PAPPA2 PCOLCE PEBP1 PEBP4 PGK1 PGLYRP2 PKM PLG PLTP PON1 PPIA PRELP PSAP PTGDS PTPRZ1 QPCT QSOX1 RARRES2 RBP3 RBP4 RELN RNASE1 RNASE4 RNASET2 RS1 RTBDN S100A7 S100A8 S100A9 SCG3 SDF4 SELENOP SEMA3F SEMA7A SERPINA1 SERPINA3 SERPINA4 SERPINA5 SERPINA6 SERPINA7 SERPINB3 SERPINB4 SERPINC1 SERPIND1 SERPINF1 SERPINF2 SERPING1 SERPINI1 SHBG SOD3 SPARC SPARCL1 SPOCK1 SPOCK2 SPON1 SPP1 TF TGFB2 TGFBI TGM3 THBS4 TIMP1 TIMP2 TKT TMEM198 TPP1 TRH TTR TXN VASN VTN WIF1 YWHAZ

Column: iovs-64-2-23.nxml--Gene_Names
Caption: testing, a total of 177 proteins were significantly regulated in CRVO compared to controls (**Table 3**)  Significantly Regulated Proteins in CRVO versus ControlsFGBFGAFGGAPOC3IGHMFN1IGKV4-1IGKV1-12IGHA1C5ITIH4LBPAPOA4PON1C8GF2CFHSERPINF2APOA1C8BSERPINA7SERPIND1VTNFTLC6LRG1ITIH2SERPINC1LCP1IGHV5-51KNG1KLKB1SERPINA6ITIH1IGKV1-27C7AMBPIGLV2-18CPB2PGLYRP2A1BGC3C2AFMTRHSERPINA4IGFALSSERPINA1SERPINA3C9LCATC1QBIGKV3-20CD14HABP2A2MORM2SHBGMST1AZGP1IGLC6HRGFETUBAHSGTTRAGTF12IGHG2PLGLUMC8ACPCFBCFICLUDKK3QSOX1IGFBP2B4GALT1IGFBP6RBP3COL18A1TIMP2VASNCOL6A1TGFB2PTPRZ1NELL2MYOCFSTL5CHGATHBS4NEGR1RTBDNLDHBCADM1CALRGNSCST3PTGDSTGFBIAPLP1DAG1FBLN1OPTCNCAM1FRZBPCOLCETXNSPON1IGFBP7RARRES2SPARCCOL9A2COL1A2B4GAT1QPCTSEMA7ACPAMD8SPARCL1NPC2LCN2CLSTN1CDH2CNDP1FAM3CALDOCF5DPP7EFEMP1CNTN1APPNUCB1CRTAC1SDF4FSTL1NTMNRCAMENO1PEBP1HEXBUBA52LTBP2RS1PRELPHSPA5CHRDL1WIF1SOD3PPIASPOCK2TPP1ALDOACPEPAPLNENPP2PKMLGALS3BPSERPINI1RELNLCN1LRP2YWHAZGSTP1ABI3BPDSG1APLP2DSC1SPOCK1HSPG2AGRNCALML5PGK1FBN1DSPCRYGS
Genes (167): A1BG A2M ABI3BP AFM AGRN AGT AHSG ALDOA ALDOC AMBP APLP1 APLP2 APOA1 APOA4 APOC3 APP AZGP1 B4GALT1 B4GAT1 C1QB C2 C3 C5 C6 C7 C8A C8B C8G C9 CADM1 CALML5 CALR CD14 CDH2 CFB CFH CFI CHGA CHRDL1 CLSTN1 CLU CNDP1 CNTN1 COL18A1 COL1A2 COL6A1 COL9A2 CP CPAMD8 CPB2 CPE CRTAC1 CRYGS CST3 DAG1 DKK3 DPP7 DSC1 DSG1 DSP EFEMP1 ENO1 ENPP2 F12 F2 F5 FAM3C FBLN1 FBN1 FETUB FGA FGB FGG FN1 FRZB FSTL1 FSTL5 FTL GNS GSTP1 HABP2 HEXB HRG HSPA5 HSPG2 IGFALS IGFBP2 IGFBP6 IGFBP7 IGL ITIH1 ITIH2 ITIH4 KLKB1 KNG1 LBP LCAT LCN1 LCN2 LCP1 LDHB LGALS3BP LRG1 LRP2 LTBP2 LUM MST1 MYOC NCAM1 NEGR1 NELL2 NPC2 NRCAM NTM NUCB1 OPTC ORM2 PAPLN PCOLCE PEBP1 PGK1 PGLYRP2 PKM PLG PON1 PPIA PRELP PTGDS PTPRZ1 QPCT QSOX1 RARRES2 RBP3 RELN RS1 RTBDN SDF4 SEMA7A SERPINA1 SERPINA3 SERPINA4 SERPINA6 SERPINA7 SERPINC1 SERPIND1 SERPINF2 SERPINI1 SHBG SOD3 SPARC SPARCL1 SPOCK1 SPOCK2 SPON1 TGFB2 TGFBI THBS4 TIMP2 TPP1 TRH TTR TXN UBA52 VASN VTN WIF1 YWHAZ
